Paper: PMC11079091
Gene lists read by software from the paper's tables and supplementary files (Rummagene). Names were converted to human gene symbols, whatever the organism studied; row order is not kept.

Column: mmc2.docx-0-Gene
Genes (7): CD24, CD44, PROM1, LGR5, NAT10, NANOGP8, ALCAM
